Gene lists read by software from the paper's tables and supplementary files (Rummagene). Names were converted to human gene symbols, whatever the organism studied; row order is not kept.

Genes (7): AANAT, ASMT, DBH, DDC, MAOA, PNMT, TYR
Column: v1.xml-Table_1-Dataset

Paper: PMC3716840
